Gene lists read by software from the paper's tables and supplementary files (Rummagene). Names were converted to human gene symbols, whatever the organism studied; row order is not kept.

Genes (240): LONP1, ENPP2, PROM2, DUSP1, CBS, SIRT1, CISD1, HSD17B11, EMC2, TGFBR1, ALOX15, KLHL24, IFNG, HSF1, ATG4D, TP63, CHMP6, WIPI2, IL6, PML, ACSL4, DPP4, HMGB1, ASNS, ELAVL1, TMBIM4, SNX4, SCD, RPL8, ALOX5, SLC2A1, FBXW7, ISCU, ALOX12B, FANCD2, TXNIP, ATF3, AIFM2, ALOX15B, YWHAE, PHKG2, FTL, CXCL2, HRAS, LURAP1L, TFR2, ATG3, NOX3, ATM, HSPB1, DRD4, NOX1, ABCC1, PEBP1, BACH1, DUOX2, ULK2, ATG5, GABARAPL2, PGD, SQSTM1, GLS2, AKR1C2, ZFP69B, SELENOS, ULK1, PLIN2, SLC1A5, UBC, TNFAIP3, NNMT, HMOX1, TUBE1, HAMP, HIF1A, FLT3, TP53, SLC40A1, MAPK9, STEAP3, NOX4, RGS4, ANGPTL7, WIPI1, IREB2, RRM2, MAPK3, GCLC, MAPK14, MT1G, DRD5, CHAC1, TFRC, MYB, TF, SP1, ANO6, NCOA4, MIOX, NCF2, ACSF2, SLC7A5, GPT2, LAMP2, RB1, ACVR1B, HSPA5, ZFP36, BNIP3, ZNF419, MTOR, SLC2A14, PRKAA2, TFAP2C, MAPK8, FTMT, GPX4, VDAC2, HILPDA, SAT1, GCH1, CD44, DUOX1, EIF2AK4, PANX1, ATP6V1G2, SLC2A12, SLC1A4, DDIT4, KEAP1, SCP2, VLDLR, MTDH, GPX2, ALB, CHMP5, RIPK1, PRDX6, GABPB1, AGPAT3, NF2, MT3, RELA, CAV1, EIF2S1, SLC2A3, NGB, KRAS, ATG7, CEBPG, BAP1, AKR1C1, HERPUD1, BRD4, MAP3K5, PCK2, GOT1, ZEB1, CDO1, EGFR, ACO1, MAPK1, FTH1, FH, BECN1, EPAS1, IL33, CA9, NQO1, CISD2, JUN, NRAS, FADS2, HNF4A, ALOXE3, PRKAA1, PRDX1, EGLN2, AKR1C3, SOCS1, G6PD, NOS2, SLC3A2, IDH1, GDF15, ALOX12, CAPG, ATF4, SRXN1, PTGS2, PSAT1, SLC2A6, STAT3, SESN2, DNAJB6, PLIN4, TLR4, HIC1, VEGFA, MUC1, OXSR1, CS, PIK3CA, ATG13, SRC, MAFG, AURKA, NFE2L2, SLC7A11, CARS1, HAVCR1, HBA1, GABARAPL1, ARRDC3, LPIN1, MAP1LC3A, HELLS, SLC38A1, OTUB1, XBP1, CDKN2A, SLC2A8, DDIT3, BMAL1, CDKN1A, BID, LPCAT3, STMN1, SETD1B, CYBB, JDP2, ATP5MC3, NFS1, TXNRD1, ATG16L1, TSC22D3, TRIB3, ACSL3, YY1AP1, NOX5
Column: DataSheet2.xlsx-Table_S1-Table_S1_Ferroptosis-related_genes
Caption: Click here for additional data file

Genes (58): NOX4, CDKN2A, DRD5, ANGPTL7, HBA1, IFNG, VEGFA, SLC2A1, SLC7A11, MIOX, ZFP36, AKR1C2, CDO1, TRIB3, RRM2, PTGS2, EGFR, AKR1C1, DDIT3, TFR2, DUOX1, NCF2, PLIN4, TFRC, DUSP1, ALB, HNF4A, GOT1, SOCS1, CA9, IL6, AKR1C3, SLC2A6, DUOX2, MUC1, CXCL2, AURKA, STMN1, PGD, HELLS, IL33, TF, CBS, CAV1, RGS4, NGB, NOX5, SLC7A5, PLIN2, GPT2, ALOX12, ALOX15, DRD4, MT3, ALOX15B, LPIN1, PRKAA2, SLC2A14
Column: DataSheet2.xlsx-Table_S2-Table_S2_Differentially_expressed_FEGs_between_cancer_and_normal_samples_in_HNSCC
Caption: Click here for additional data file

Genes (43): MUC1, CDO1, MIOX, TFRC, PTGS2, ZFP36, SLC7A5, NCF2, VEGFA, IFNG, RRM2, NOX5, PLIN4, TF, GPT2, CBS, MT3, DDIT3, DUSP1, CAV1, ANGPTL7, DRD4, SOCS1, RGS4, NOX4, CA9, HELLS, CDKN2A, AURKA, PRKAA2, EGFR, NGB, TRIB3, STMN1, TFR2, ALOX15, SLC7A11, DUOX1, ALOX12, LPIN1, SLC2A6, CXCL2, SLC2A1
Column: DataSheet2.xlsx-Table_S3-Table_S3_FElncRNs_are_correlated_with_DE-FEGs_in_HNSCC
Caption: Click here for additional data file

Genes (109): HHLA2, TLR3, BTN2A1, CTLA4, SIRPB1, ENTPD1, HMGB1, LGALS3, CD274, IFNA1, TGFB1, CXCR4, TIGIT, IL15, TLR8, HAVCR1, TREX1, IFNG, KLRC1, CXCR1, LAIR2, PLEC, IFNL1, CD70, MERTK, HAVCR2, CD84, CD44, SIRPA, BTN3A3, CD40, CDK4, LAG3, CD80, GZMA, ARID1A, CD276, CD38, EZH2, ADORA2A, LILRB1, TNFSF11, EPHA7, IL10, IL2RB, PRKAA1, BTK, TTK, TNFRSF18, ICOSLG, ITGB2, LILRB2, VEGFA, BTN1A1, CHEK1, SLAMF7, CREB1, IDO2, BUB1, AURKB, CD28, TNFRSF25, TNFRSF4, TNF, BTN3A2, BMI1, H2AX, BTN3A1, IL2RA, TUSC2, PRF1, CDK6, VDR, TNFSF15, CCL5, LILRA5, CD27, VSIR, CDCA8, TNFRSF8, CCR5, RRM2, LILRB3, CD86, TNFSF9, TNFSF18, KIR2DL1, CD200, IDO1, TNFRSF12A, CD200R1, NT5E, IL1A, TNFSF4, RORC, LILRA6, CXCL10, TNFRSF9, CDK1, KIR2DL3, LAIR1, PDCD1, EDNRB, EGFR, LILRB4, CCR2, IL12A, CD40LG, IL23A
Column: DataSheet2.xlsx-Table_S4-Table_S4_Significant_correlated_ICPs_with_PFLS_risk_score; DataSheet2.xlsx-Table_S4-Unnamed_1
Caption: Click here for additional data file

Paper: PMC8718757
